Paper: PMC3851042
Source: Rummagene, which extracts columns of genes from supplementary tables. Genes are given as human symbols even where the study used another organism, and not in the table's order.

Column: 1471-2156-14-93.nxml--Candidate_gene
Caption: Linkage analysis with a panel of 36 microsatellite markers spanning the FEB loci (FEB1, FEB**2**)  Tested and excluded known FS and GEFS+ lociMASS1IMPA242.80SCN1BSCN1A/SCN2AGABRG2CPA6
Genes (5): SCN1B GABRG2 CPA6 ADGRV1 IMPA2
